Paper: PMC12100586
Source: Rummagene, which extracts columns of genes from supplementary tables. Genes are given as human symbols even where the study used another organism, and not in the table's order.

Column: MEC-34-e17748-s003.docx-0-Gene_Name
Genes (10): RXFP1 DNASE1L3 UNC79 CLDN20 KIFAP3 IL6ST DNASE1L1 NLRP12 TRAF3IP3 PCDHA7
